Gene lists read by software from the paper's tables and supplementary files (Rummagene). Names were converted to human gene symbols, whatever the organism studied; row order is not kept.

Genes (5): CR2, CD19, CD27, CD5, CD33
Column: IMM-168-640-s001.docx-4-Surface_marker

Paper: PMC11495260
